Source: Rummagene, which extracts columns of genes from supplementary tables. Genes are given as human symbols even where the study used another organism, and not in the table's order.

Genes (9): CEBPA DNMT3A FLT3 IDH1 IDH2 NPM1 NRAS RUNX1 TP53
Column: emss-75039.nxml--Parameters

Paper: PMC5892717
